Source: Rummagene, which extracts columns of genes from supplementary tables. Genes are given as human symbols even where the study used another organism, and not in the table's order.

Genes (6): NKIRAS1, BLID, APOL1, EIF2S1, SYNPO2L, GPR17
Column: cells-09-01004.nxml--Gene
Caption: stop codon or the location of seed plays a significant role in miRNA activity (**Table 3**)  Comparison of miR193a-5p targetsAPOL1BLIDGPR17SYNPO2LNKIRAS1EIF2S1

Paper: PMC7226544
